Paper: PMC6590197
Source: Rummagene, which extracts columns of genes from supplementary tables. Genes are given as human symbols even where the study used another organism, and not in the table's order.

Column: PATH-247-456-s003.docx-0-3_-UTR
Caption: (GCGGCCGC) restriction sequences in the sense and antisense primer, respectively (see supplementary material, Table **S1**)  Table S1. Primers used for preparation of 3′‐UTR‐reporter constructs Table S2. Oligonucleotides used for lentiviral miR‐374b and shRNA expression Table S3. Primers used for the cloning of MAPK7 signaling members Table S4. Primers used for microRNA transcript analysis Table S5. Primers used for mRNA transcript analysis Table S6. Antibodies used for immunofluorescence Table S7. Antibodies used for immunoblotting  Click here for additional data file
Genes (6): MEF2C, MEF2A, MAPK7, MAP3K7, MEF2D, MAP3K3

Column: PATH-247-456-s003.docx-4-Gene_symbol
Genes (10): MAP3K7, CNN1, KLF4, MEF2D, CDH5, MAPK7, GAPDH, NOS3, MAP3K3, TAGLN
